Gene lists read by software from the paper's tables and supplementary files (Rummagene). Names were converted to human gene symbols, whatever the organism studied; row order is not kept.

Genes (17): KRT3 TGFBI PIKFYVE CHST6 ZEB1 COL17A1 COL8A2 OVOL2 DCN MCOLN1 TACSTD2 GRHL2 SPARCL1 SLC4A11 KRT12 UBIAD1 TCF4
Column: CEO-53-232.nxml-TABLE_1-Gene

Genes (16): OVOL2 MCOLN1 DCN ZEB1 CHST6 KRT12 KRT3 TGFBI COL17A1 TCF4 PIKFYVE GRHL2 SLC4A11 COL8A2 SPARCL1 TACSTD2
Column: CEO-53-232-s001.docx-0-Gene_abbreviation

Paper: PMC11962681
